Paper: PMC12583860
Gene lists read by software from the paper's tables and supplementary files (Rummagene). Names were converted to human gene symbols, whatever the organism studied; row order is not kept.

Column: sj-docx-6-son-10.1177_23779608251393313.docx-0-Observed_variable
Genes (7): SOCS2, SOCS5, SOCS6, SOCS3, SOCS4, SOCS1, SOCS7
